Paper: PMC13683357 (part 2 of 2)
Source: Rummagene, which extracts columns of genes from supplementary tables. Genes are given as human symbols even where the study used another organism, and not in the table's order.

Column: 41467_2026_77910_MOESM6_ESM.xlsx-Human-The_classfication_of_genes_in_Fig_4g
Genes (1415): ITGB4 BABAM1 PLAUR DNPEP PNN TTYH1 KRT12 UPP2 CDC16 PITPNA BANF1 EGFL7 MYLK TIMM10 CYP19A1 S100A7 HK2 CPOX TNS3 ASL BRCC3 PCBP3 PPP1R1B COL1A1 HS1BP3 BET1L ASGR2 NFATC1 DENND10 CTSV PRDX2 KRT23 SHARPIN RNF146 ADCK2 OIP5 FOLR1 RAVER1 THBS2 CERCAM DNAJA4 LOXL2 CDH15 DOCK4 PGR MRPL33 AHSG BRAT1 C1orf122 RPS6KB1 PUSL1 TDRD12 SLC7A1 NOC2L LUM SDHAF3 SNAP91 TBC1D4 DBI SEC22A CSNK1G2 MYO1F SPRYD7 GANAB TINF2 MRPL28 TMEM120A RNF121 GDAP2 NEU1 CPEB3 TMEM231 SMYD3 PCDH11X CTSZ CDKAL1 RABGGTA RANBP10 GDA ATP6V1A MTG2 FBP1 CMTM3 CDC40 MRPL46 STAT1 TRPC1 PLPP6 HLA-C COX7C PSMB7 PCDH17 IGSF1 MAP1A DCTD SMCR8 CCDC83 TUBB6 HAUS7 CTSS CMBL SMPDL3B POF1B MYL9 RNF122 MICOS10 APOC2 PRSS33 SYNPO DGAT1 ISG15 KRT7 H1-0 COL4A3 TBC1D30 DPP9 GALE COX16 FRMD5 ACTA2 ALDH1L2 PURA IFT140 FIBP P4HA2 FOXK1 CDH26 GYS1 GSTZ1 ABCB8 MTAP ASNS TMEM143 GGA1 MPI CDH4 PHYHD1 ITFG1 CTSC FAM171B MDM2 CTSK TTC21B CLIC1 MIGA2 GRAMD1A CARMIL3 COL4A1 KRAS KCNS2 LRG1 UQCC1 EVPL SLC38A7 TOMM40L LIPT2 PCYT1B RAD51D ZC3H18 MPP7 CCDC157 GOLGA4 ACD DARS2 TM7SF2 SCPEP1 PPM1L GTF3C3 ATOX1 HS3ST1 TRAPPC1 NCDN ULK4 CLPTM1 HSPA14 H4C1 MRPS18A MSI2 TAX1BP3 SH2B1 FHL2 UROS EOGT MAN2A2 SERPINB12 EHD3 MICOS13 PRIM1 NGLY1 SLC44A2 COLEC12 DIS3 ABHD12 SEC24C TTI1 SMCHD1 NGB WIPF3 TENT5C CRHR2 CNTNAP4 ZC3HAV1 PPFIBP1 SLC23A2 UBA2 MFSD1 TRAPPC9 KDELR2 TMEM68 WFS1 YIPF3 SNRPA1 ACTN3 HSPB6 ADRA2A SYMPK PYGM EPM2A DCAF15 ACACB RNF40 PRMT3 RCN3 HYOU1 ARPIN POLR2I C8orf33 TESK2 TRIT1 PRSS2 VPS33B GPAT3 ACADM RNF123 GAD2 GUCY2C H1-3 RAB13 PPIC TMEM128 SPPL2B NDRG1 FRMD8 TCF25 TMTC3 PDLIM7 GC FOXO1 TRMT61A CMAS ZFTRAF1 PLCXD3 PDXP DHX35 FASTKD4 SDR39U1 CFL2 ACOT11 PDLIM5 HVCN1 SRP54 UPP1 NUCB1 PCBD1 ISYNA1 WDR91 OSCP1 PACSIN3 CTBP1 RETREG3 GLIPR2 PRNP AGL GAN TIPIN TMEM150C GSTO1 SRGAP1 PLCB3 FXYD6 ODAD4 FMNL1 KIAA1143 WDTC1 SLC27A2 WDR36 QTRT1 SIGIRR VPS41 SH3GL2 STK11IP RAB32 GATB APOBEC3F APOH PTMS SENP3 GOLT1A CGNL1 PFKM ZNHIT3 PHF6 KANK2 CALD1 HSDL1 NOMO1 HIGD2A RUFY1 WDR82 BOP1 ZNRD2 GPS1 TPP1 PANK2 SUGP2 TDRKH F10 DDX49 TCP11 TTC39C PLCG1 ANKRD39 ATAD3B HACD4 UBAC2 EXOC6 F9 NIPSNAP3A RBM12B DGLUCY RLIG1 ARSA PGRMC1 FOXO4 MYOF CLN5 NNT ADD2 DUS3L PSMG2 LCAT EXOC7 POMGNT2 RAB27B GRB10 AARS2 H1-5 TMEM9 SH3BP2 AGPAT1 NPTX1 SART1 SLC45A3 TSTD1 GUK1 MEI1 AKR1B10 BAALC CTPS2 IFT52 SLCO2A1 HMCN1 SMIM12 GMPS DENND2B CBL TLNRD1 STIM1 ITIH3 SUCLG2 THOC2 HPCAL1 HLA-A MCCC1 BET1 RHOT2 RAMAC UBXN7 LMF1 EGFL6 CDC25B TRIM68 NCKIPSD NCLN TIMM50 P2RX4 TPM4 NCAPD2 TUBGCP4 SMPD2 UTP15 ATP6V0A1 GATM SPATA6L ROGDI TLR8 RAB25 KRIT1 MATN3 B2M NUDT2 WRN TBC1D5 TAGLN FBXO42 DNAJC8 ANKIB1 KIAA0319L GPATCH11 SERPINB6 APBA3 C5 HIRIP3 LSM7 NDP EIF4A3 CTNNBL1 GLTP KRT18 AGAP3 H2BC1 CXorf38 KBTBD4 SLC11A2 G6PD AMHR2 PPIP5K1 BPNT2 NDFIP1 IREB2 DMAC1 AASDHPPT EXOC3 SLC46A3 ATP8A2 MARF1 RAB3IL1 FLVCR1 ZMYM3 TMED5 GBP6 KIFC3 TRAPPC6B SOWAHA MYO3B USP10 DSE APAF1 ELP1 CAPG SPOCD1 ALG13 TIAL1 EPHA8 APOE PISD SORBS2 TMEM131L HACL1 SLC25A19 TRRAP SMARCC1 VMA22 TMEM134 STEAP2 CPNE3 PDCD5 FBF1 VPS51 NDUFB7 ANP32E SLC25A4 MAP4K4 DPAGT1 ANKRD28 ATP1A1 GATD1 MARCKS GTPBP8 NME2 IFITM3 ZEB1 FNDC3A HMG20A MAPK6 PLG RAB31 TMED1 BYSL IHH SBNO1 PLP2 PMPCA ZNF597 MTMR8 TMT1B TMEM101 ZEB2 ILK CYFIP2 EXD2 PEPD TSFM AUP1 FAHD2B PGM1 DNAJA3 FANCA ASPG ARMH4 RAB3IP HSD17B12 MYH7B DRG2 EDC3 C7 SAP18 RANBP3 PET100 PLB1 PTER PGP C11orf98 MTA1 MLST8 ALG11 RAB19 ALDH1B1 MYEF2 CRELD1 BCAS1 ABCC10 MAMDC2 CARM1 PDK2 PTRH1 ACSS1 BUD13 ATP5MF SMAD4 EXOSC1 HSD3B2 CRISPLD1 HDDC2 ARPC3 NHEJ1 ITGA3 PSPC1 NCSTN TRABD DTL PPP2CB LCK DDAH1 DCLK1 CD47 SPARC CLSTN3 ACE CILP2 OPTN OXA1L PTPRU RANBP17 NT5DC1 CUX1 DIRAS1 EIF4A1 LYRM4 RPRD1B TYK2 DECR1 CHCHD7 TBC1D22A PPM1N FOCAD SRPRB TEFM BAX TERF2IP MRPL24 MCFD2 BCL10 FBLN2 AP2A1 RNASEH2C S100A8 MGST3 PRPF19 RBP1 QPCTL FUNDC1 NUP210 SCMH1 RNF25 BNIP2 VANGL1 MEAK7 PTGES ENDOG MRPL45 VASN CASKIN2 C1orf174 MRPS33 APOC1 RALY SMIM20 GPN1 CREBRF TMEM160 RPH3AL NAPRT SEPTIN6 YIF1B FDXR CCAR2 SNTB1 ANKRD13D SEC23A DXO TBC1D14 SMAP2 CMC4 STK31 TTC28 ZFP64 PSMD5 IFT81 MTHFD1 COL6A6 MTA3 LIPH SLC67A2 UNG AP1S2 SLC7A5 ZNF185 SLC44A1 EMC1 HSPBP1 NEIL2 JAM3 SLC25A1 TRAPPC4 TSKU NUAK1 MBD3 USP19 JMJD6 H1-4 CNOT6L PRKCD ANXA1 ELOB ELK1 PCDHAC2 LDAF1 RAB33B DNMBP PYGL DOCK10 GBP2 WDR37 TXNIP PTOV1 XRCC3 ACP2 SALL2 AVL9 MFAP3L LONP1 RBBP9 MTX2 ALAD GPC4 CAB39L PIK3R4 DPYSL5 SERPINI1 MSMO1 LGALS4 DPP7 EEFSEC EIF2B2 DHFR JAGN1 HMBS ATP13A2 RORA ASF1B RMND1 SERPINA10 FADD BCKDHB KRT16 TYW1 IL17RA PXDNL HEATR1 ASCC1 KIF18A VPS28 UFD1 CNIH4 EMC6 PPP2R3C RAB11FIP2 WWOX LANCL1 GMPPA AREL1 PAXX CRADD WDR62 SNF8 OSBPL1A GPR180 VPS9D1 LIN7B PVR FANCG NPEPL1 SBF2 DBN1 SP100 RBFA PIP4P1 MCRS1 DMXL2 IFT22 PPOX AFMID YBEY NAPA ATXN10 LETM1 GUCY1B1 PSMB8 XPO4 FAT2 NANS MEMO1 GJA1 KBTBD7 RAB29 SCYL1 UMPS PCDH7 OR2T6 MRPS2 AK5 RAB6D DOCK8 TBC1D2 CTNNA2 PGLS IFT56 LIN28A ANAPC5 MRPS30 CLIP2 EIF3L UBE2D1 YIPF1 IMPDH1 TSPAN6 SHMT1 GTPBP1 PABPC1L CD46 RBSN MAST3 SEC11C GPRC5A S100A16 SLC4A11 NFKB1 PCNX2 MUC20 SLC38A8 CEP63 ADPRM IL2RB MACROD1 TLE3 YIPF2 PDHA1 NEB DCX ZC3HAV1L EVI5 MAP2K2 AURKAIP1 EGFR PSME2 COX14 SGTB HAPLN3 POLR1D PRKAB2 ATPSCKMT HDAC2 UBASH3B AP3S2 CDK16 ABR ATRN GEMIN6 SCYL2 SERPINB9 PPP2R5D WDR3 NELFB PTGR1 ALYREF BTRC BAD ACTA1 VCAM1 NAA40 D2HGDH ZFYVE1 TET3 STIM2 SRXN1 LRRC20 TMEM63B ARL5B ARHGEF6 GPD1 TRIM23 RPIA RPS17 CCDC8 HNRNPM VBP1 DOCK6 DDX19B TUFM CAPZA2 RFESD GEMIN7 MRPL53 DIAPH1 KLHDC9 MRM3 TRAPPC12 TLN1 HHAT NDUFS7 ACTR3B ARLN GJA5 DENR HNRNPH2 CHID1 MSTO1 SGK3 PCK1 EML3 BTF3L4 ERGIC1 DTYMK HPX B3GNT4 PDE5A LACTB2 ADAM17 ALOX12B ORM1 DHRS1 DYM TNC ZNF33B PCYT2 DIABLO RALBP1 CTAGE1 COP1 NCBP2 ZSWIM8 CRACD ENTR1 AFG1L FKBP9 HEXD IDH3G PPP4R2 COLEC11 SEPTIN3 MXD1 TUBB3 ULK3 CSGALNACT1 FZD1 PRKCH WDR5 NDUFAF1 EPPK1 SMARCA1 FXN PDE6D INSR IFT20 TOR1B NXPH4 RP2 BLOC1S5 CD109 AGT MKRN2 BIN3 LRRC1 DRC3 ABHD11 DNAAF10 TOR1AIP2 PORCN SEC24D FKBP6 WDR19 MLF1 MRPS18C CAPNS1 HTATIP2 MACROH2A1 PARG FAM151B SAFB CDNF PREX1 CPPED1 HMOX1 LGALS7 TXNDC15 NONO ABCF3 CALCOCO1 SLC37A4 ARVCF DTD2 LMAN2L GPX7 EIF5A2 MFSD12 PAM LMNA OGDH SLC6A13 SMG8 FIGLA FBXO40 NEFL SELENOM EXOC8 C19orf25 RFT1 TMEM179B ADCK5 CACFD1 HGS SRCAP TCIRG1 ARPC1A PRKAG2 IQCN ECHDC1 ATG4B DECR2 PMPCB PLTP BEND5 CHRM3 KLHDC2 CTSD PBXIP1 PAOX PTN SLC25A17 CEP295NL GDI1 MPZL3 CDCA3 RIPK2 TADA3 ATP13A4 ICAM2 PPT1 CCDC138 TPCN1 CD276 G6PC3 SMIM8 GIPC1 NOL9 GSTA1 ZMYM1 RAB43 DCXR CORO1A NOP9 MFHAS1 H3-7 TRUB2 EHMT2 M6PR PFN3 ZFYVE21 FSD1L RAC2 TBL3 GABARAPL1 ATRIP OSBP2 TXNL4A MAPK12 ANKRD44 GRWD1 NUDT19 TIMP3 ESYT1 KIF21A PBLD ATR OTUD6B ITGA5 ADGRG1 CCM2 PLSCR3 ATXN1L SESN1 CHORDC1 SPIRE2 SDK2 INPP5B FABP3 CHMP4B EDC4 MINPP1 SIGMAR1 DUSP12 PLXNA2 BSPRY MYL6B CASD1 PRKACB MAP4K2 RAP1GAP IRGQ RHBDD2 YARS1 HMGN5 ZYG11B MLH1 BASP1 PRKAA2 DMKN GLS KIF2B POLR3G CYP11A1 PDCL KDSR RIDA RBCK1 FAM219A C1orf210 PRKAR1B WSCD2 RRAS MEST THNSL1 PSMA1 NAA25 TP53BP1 CCDC9 OBSL1 DPH3 MMP15 ITPA COPB1 DCAKD RHBDF2 THEMIS2 GTF3C5 RAP2B SDHAF1 VDAC2 ACSM3 CAVIN1 MPST ARPC1B PRPF31 TMEM243 CAV2 THTPA MAPK13 CHEK2 DISP2 SDHAF2 VMA12 LRRC8E MFSD6 PYCR1 TMOD1 OTP TPMT POLA2 FHOD1 GSTP1 GET4 SLC15A4 PRKCSH AFAP1 SLC4A1AP RAP1GDS1 NUP210L MACROH2A2 LTO1 SULT4A1 DCAF16 PNPLA2 COX10 TANGO2 CTSF KNTC1 SPINT1 ASPM NME1 PAPSS2 ANKH TXNRD2 CD63 HMGXB3 INTS6 RAB44 SNX15 VCAN DPYSL3 PYCR3 CBLN4 GTPBP4 KBTBD8 LRRC57 WARS2 DNHD1 IQUB SANBR GSTM1 FIG4 DCTN6 DDX41 CCPG1 ABHD5 SUPT5H SGF29 GABPA DEGS2 DNAH7 SLC35B4 BOLA1 PBDC1 DOCK11 IGFBP1 ITIH2 BROX LDHC ZC3H7A GDPGP1 PDHB SLC47A1 MMP11 UTP4 ARF4 RUSF1 COPS5 ODR4 TM4SF1 RBKS HLA-B SEMA3B KDM2A PABPN1 FUBP3 CDC37 SERINC1 ANXA11 SRR SPC25 CPT1A GRAMD4 TOX4 PDE12 DMGDH BCAP31 ATP6V0C APMAP SYN1 NUDT11 WDR18 DPYSL4 ST3GAL4 ALG12 ACOX1 TP53I3 TRIP11 NOSIP LSAMP NUDT8 SLC2A1 NCAM2 LMCD1 IL1RAP IFT80 METRN TMEM106A TAF10 VPS39 TUBB ABCB10 MLPH DHX40 FITM2 HACD2 ZNF598 RAB28 HSD11B1 DHODH VPS53 IMP3 NPNT A1BG TSLIG3A INPPL1 SLC38A2 PTP4A1 UBE2Q1 SUMO3 SON HADHA CPA1 MRPS17 DHRS7B BTD NT5DC2 JAM2 DLG5 HSD17B1 RRAGB HSD17B7 RPUSD3 GFUS ETNK1 TMEM41B SLC44A5 SERPINH1 GCFC2 ESPN METRNL NUBP2 TUBAL3 POLB UBE4B GK ACOX3 NECTIN1 CDH12 CHRDL2 TYW5 OLFML1 PPM1F GORASP1 ANTXR1 LAMB2 CDC23 SLC33A1 SUPT7L FRYL ALG5 MRPL15 CERS5 TJP3 FN3KRP NECTIN2 ERICH5 VPS18 DYNLL1 CLN6 ARL6IP5 FAM221A ARFGEF3 HDAC6 ITCH NINL KLHL8 ADNP GSTK1 WDR35 MX1 FKBP3 RRP12 ATP2A1 BPNT1 SPTB PIP5K1A NUMA1 FDX1 GINM1 AMT CHTF8 HTRA1 H2AC21 CD320 TRIM21 IL6ST EIF4E3 FAM162A DDX39B CDC27 DRG1 ANKEF1 H3C1 PSMC3 BCAP29 LXN SNX18 CALB1 SDF2L1 CLDN6 SEPTIN1 CLCC1 MRPL27 SLX9 TM7SF3 CYP11B2 MTA2 PEX19 SPACA9 PFAS CPD CNTN1 ASS1 FER1L5 IFT43 MOGS GCDH PRDX6 RABL3 IFRD1 COL18A1 DOLK FAM234A WAC MRPS27 UNC13B SYT11 RAB38 OSTM1 EBNA1BP2 PAK4 ME2 GPR108 RFK PRAMEF12 TMEM164 SRPX DYNC1LI1 CFD LIMD2 SERPINB1 POLD3 PRUNE2 ADAM8 GNPNAT1 PLD1 CTNNBIP1 MAPK4 AFF1 STUB1 COQ5 PPIL3 NIPSNAP2 EMC4 SOD2 PALD1 ADGRL2 PRMT9 ZDHHC12 ART5 FIRRM NDUFV1 SLC29A4 TSPAN3 ALDH5A1 ZNF251 MARCHF8 PLOD2 ACADS PTGR3 SLC41A3 PCBD2 APOA2 TCEAL4 ITIH4 DCAF1 UPB1 NELFCD CDH11 VIM GLB1L2 RNF7 MFAP2 MED18 PSMG3

Column: 41467_2026_77910_MOESM6_ESM.xlsx-Human-The_genes_indictaed_in_red_in_Fig_4h
Genes (21): TASOR SNIP1 ZNF33B ERFE INCENP CTCF CKAP2 GAB1 DRC3 EFNB2 MAPK6 NLRP1 CHTF8 UBE4B LIG4 KIF18A ZCCHC2 C5orf34 CDYL GINS3 ZNF10

Column: 41467_2026_77910_MOESM6_ESM.xlsx-Human-The_genes_indicated_in_green_in_Fig_4i
Genes (126): BNC2 CTSS STARD10 PPP3R1 MTARC2 F11R SMPD1 SEMA7A DUS3L CHD4 ILK NDUFB1 MATR3 BOLA1 PSME2 MPST RAP1A SLC46A3 SACS TOM1 HNRNPLL CDC16 NPRL2 ERGIC1 SAFB USP46 MRPS33 MDN1 BLVRA CDH11 MSMO1 ACAN EHD2 VPS9D1 PLOD1 IGFALS GOLIM4 TTC21B SGF29 PACS2 NPEPL1 GEMIN7 S100A16 ACSS2 PLOD2 SMIM12 BPNT2 PI4K2A CRTAP CYP11A1 DCAF11 ZRANB2 OSGEP TRA2A ACP5 RCN1 TRAPPC14 CADPS ANAPC5 PLXNA3 FADS1 FOXRED1 PAM ISYNA1 DXO ANKRD13D CYP19A1 PTGR2 ALAD MAGOH NPTX2 RGP1 TNIP1 PTGES2 AP1S3 ABHD14A FKBP11 RDH13 CUX1 SELENOM MICOS13 TNFAIP6 RRP12 RAB13 HTRA3 ACP6 HMGCS1 SLC16A3 LRCH3 TUBB6 PLBD2 IREB2 CYP51A1 QPCTL SH3BP2 CD63 NNT CCN1 COL4A1 MPDZ ULK1 ZSWIM8 FOSB CD2AP MCL1 TF ALG14 CUL9 TIMM9 PXMP2 NEDD4 ZNRD2 SENP3 GSTA4 NAPRT MARF1 MGST3 ARHGEF1 TMOD1 CAPS TAF15 BMPR2 DPP7 SH3BP5L GPC6 CPNE8

Column: 41467_2026_77910_MOESM7_ESM.xlsx-Human-The_classfication_of_genes_in_Fig_5G
Genes (438): CDC25C TOP1 USP24 KIF2B EBLN1 C5orf34 KIN PRPH FERRY3 STX2 OGFOD1 ZRANB2 TSPYL1 DDX50 TMEM167A LARP4 DIPK2A PYGM PDE2A CDC16 APOF FXYD6 KDELR2 FMO1 ZFTRAF1 MPST METTL8 ANXA4 SPRR3 H2BK1 SRC BLVRB PPP2R3C PAK6 PCIF1 H1-10 NSUN2 ARMH4 SKA2 PSME2 ITIH2 EGFR OSGEP PTPRF SPIRE2 PTGES LRCH4 DOCK8 LRP1 HID1 TP53RK LBR ERCC2 CCDC85C MXRA7 HPS5 SYCN PRDM10 CNOT9 SPINDOC HS2ST1 ALAD CEP131 RPUSD3 TRMT1 RNF121 TTC19 C9 EPM2A CNNM4 FOLR1 PALM2AKAP2 ZWILCH KIF18A ADSS1 LRRC8A FBLN2 TBL1XR1 IP6K1 NUSAP1 TTC21B TOM1 KLHDC2 SLC33A2 PPIE NFRKB GOLGB1 PCBD1 FBXL2 SSU72 TRAPPC14 GDPGP1 RNPS1 GPR162 APOC4 SLC43A3 RNF149 ACOT6 RAB38 POT1 SMURF2 NUP37 PNP RIOK1 LARS2 DYNLL2 ACAN C1QC LAS1L GEMIN7 CDC25B KRT76 WLS SUPT7L EHMT1 MICOS10 B3GALNT1 GOSR1 NUDT7 PES1 TBC1D5 FOXO1 ATPAF2 SLC35B1 INCENP ZCCHC2 ADAM23 TCEA2 ANKRD46 DNMBP PIP4K2B PRPS1L1 SDS RETREG2 ATP6V1B1 HNRNPUL2 F3 GRHL1 GSTM2 TMEM128 TNXB RAB28 SLC25A23 MYLK CASTOR2 CHTF8 GOLT1A CNOT6 GRB10 MYZAP WWP2 PLOD1 TIMM9 NOBOX MSI2 OXA1L ALG14 DYM STK26 COQ2 ACP5 MARF1 GEMIN6 IGFALS SNIP1 TNIP1 PRSS1 CHIC2 TBC1D24 PLEKHB2 GPAM SMPD1 RBM22 OTX2 DGCR8 KRT3 SEPTIN3 SALL2 LRRC20 COL22A1 ITIH1 SRPK1 LDHC SKA1 SAFB FBXO42 UNKL ZNRD2 AAGAB INPP5B MPRIP AARSD1 SYNPO KCTD7 SMARCA4 PKN1 CERS6 RDH13 ATG101 DUS1L RAMAC SH3BGRL HYCC2 SEMA4B JMJD8 IQUB PRSS56 FAM234B TEDC1 RBPMS2 TET3 S100A16 METRNL RAB9A PLEKHA3 PATJ NHSL3 ALG11 HSPA13 CCDC18 DNAAF10 KRT34 TTR ZSCAN2 HIRIP3 SCLY GJC1 TMOD1 TP53I3 SLC22A4 TLCD3A ORC3 DIP2C GALNS CP ZNHIT3 SVBP CLDND1 VPS13D MRPL35 IRF3 TXNDC15 EPHX3 MPDZ TANC1 MTFR2 INPP4A SETX RIOK2 B3GNT4 NUDT11 ABHD14A PSMG3 MSH6 SLC44A1 MAPDA BCL2L10 TPPP PLEKHB1 PLCB3 RHPN2 MYH15 EBP C1orf174 TMEM258 STAG1 EML3 COL6A1 SLC30A9 POLM F11R MRPS5 SACK1F PTOV1 FBXO45 RPP30 PI4K2A RB1CC1 PIK3CG LEO1 CKAP4 ZFR2 MTHFS CYP11A1 UBE2T BAG4 AMZ2 NECTIN1 ILK NRIP3 HEXIM1 KBTBD7 GTPBP8 CDK5RAP1 LRRC53 SESTD1 CBFB AURKC PHAX SUCO PPIP5K1 ATP6V0A2 MED27 COPRS DERL2 POSTN SEC24D CTSL IL3RA LPCAT3 KDM4B PGLYRP2 POLR3G CASTOR1 PTGR2 MLLT11 TTN YIPF6 GALE ANTKMT IER3IP1 MRPL33 GRIK2 SLC26A11 SMIM8 PTP4A1 LRRFIP1 APH1B PIK3CD VSIG8 ACP3 ITGB4 SLC16A3 ZNF10 SAMD4A GPRC5A FGG MRPS30 NDUFC1 ABR PCK1 CRNN STK11IP DDX46 USP46 BCAS2 SDF2 PRH1 TRA2A SCO1 ARHGEF26 TRMT2B BAZ1B CLCC1 TMEM165 HPX NRAP AHCYL2 ARHGAP24 PRR23E PCNP DAPK3 DCD OLFML1 MAGED1 SENP3 STK4 PLOD3 ZSWIM8 LCA5 NCOA5 OTUD6B FRYL KRTCAP2 MPHOSPH8 VASN DPP10 THAP12 ADI1 CDH4 YIF1A HMGCS1 RNF25 ETNK1 N4BP1 CMBL S100A13 MRPL12 PABIR1 GAB1 SORD H3C15 VPS9D1 CENPT PRKACG PRKAR1B TANGO2 TUBB6 TRIM68 RANBP10 RPIA MAPK6 STARD3NL NDUFB9 ACSS2 VMA21 SH3BP2 FADS1 DNAJC5 CD2AP CPT1A H1-2 GINS3 DMD GLB1L CLDN6 RWDD4 WDR25 HERC3 OGFOD3 RFC5 CYP51A1 IRAG2 NHEJ1 SREK1 TOR1B TINAGL1 FAM117B HAPLN1 USP40 EPB41 ZFYVE21 MSL3 NIPAL3 NXF1 ESPL1 CD99L2 BRK1

Column: 41467_2026_77910_MOESM7_ESM.xlsx-Human-The_classfication_of_genes_in_Supplementary_Fig_8G
Genes (353): PAK4 TMT1A ORM1 HIKESHI PAG1 PLSCR3 EVI5 PCDH17 MATR3 SPATS2 YIPF3 RAB25 FXYD6 TCP11 GSTM1 CHST10 LIPH H1-1 SEC22A APIP FIG4 LRG1 SLC38A2 KCTD21 TRAF3IP2 SEC61G FANCA PCBD1 LSAMP MLPH MMP15 ALDH1B1 NELFCD TOR1AIP2 CHTOP PLCXD3 CYP11A1 HEXD SLX9 MTRES1 ITIH3 NOP9 CDC25B TMEM120A CHRM3 TMT1B TTC39C PAPSS2 RMDN2 RAB29 POLB PON1 SLC25A24 RAB20 TF SLCO2A1 ESPN TOP2B TIMP3 HAPLN3 CDC27 KDM2A ZNF597 CDC40 TMEM131L RBP7 CRLF3 ISG15 IL6ST NEB FBP1 SYCE1L CLN8 NFKBIB MAOB USP10 TRIM21 C1orf210 PLP2 PHF6 DYM GNE CTNNBIP1 TCIRG1 TMEM128 DCAF15 ANKRD61 TTC33 KRT7 RUFY1 SFRP4 CTAGE1 MCRS1 SLC46A3 CLCN3 NAPRT MTA3 CPB2 RPIA BUD31 CCDC83 CSGALNACT1 OSTM1 MSTO1 AFAP1 IHH PTPRM ATP8A2 GATB PLTP TMEM143 THOC2 SUGP2 CTSV TRIT1 SLC20A2 CLIP2 GFRA1 DCPS PATJ SH2B1 MICOS10 A1BG SALL2 PPP3R1 EGFL7 DHFR CPSF6 BTD POLR3G TPMT NFATC1 SLC4A11 SYCN FZD1 KCTD7 SON ACSS1 GALNT6 GOLGA4 KIF18A SLC25A42 COA8 LSM7 SLC15A4 RAMAC TUBB4A TMEM243 FOXO1 NEIL2 MRPL45 WAC CBLN4 MRPL33 TNXB WRN WDR36 WNT6 PCDHGC4 NKTR JAGN1 LY6H UBR3 PAM LYRM7 THG1L PLEKHB1 BIN3 SIGIRR GLTP TEFM SLC38A9 TMEM9 PCDHAC2 ACTMAP MAPRE2 SLC44A1 METTL8 EGFR KRT16 HIRIP3 B3GNT4 GOLGA7 PCDH7 MAPK1IP1L MTMR8 TYW1 ALG11 FANCG MACROD1 COL4A1 KLF11 RAD51D MMP14 STEAP2 IL17RA EFR3B ERFE ASPM NDUFA3 ODAD4 CYP11B2 C1QB IMP3 MLF1 MMP11 ADI1 MEST SPOCD1 NDE1 ANP32E MEPCE TTC28 MGP FANCM KLHDC2 PPP1R10 PVR FOXO4 PPP1R1B CCNDBP1 JCHAIN TMEM41B AMT EBNA1BP2 MFSD1 OXA1L SERINC1 TMEM214 PIR RNF122 SAP18 PEF1 ETFRF1 STAG1 EPPK1 INTS4 LRRTM4 BPNT2 KRT6A PYCR3 IKBIP IFT56 MYADM JPH2 OBI1 RFTN2 PRKACG TP53I11 COMTD1 TMTC3 FANCD2 H1-5 ANKH ATXN1L SORBS2 PPIL1 C9 SPTBN2 REL PCYT1B SHARPIN ZNF598 DBI ZFTRAF1 SLC33A1 OBSL1 DCAF16 CDH11 GGT1 ANKIB1 TRPC1 SMARCAD1 LRRFIP1 DNAJC28 ASGR2 TRRAP ADAM8 PALM2AKAP2 CRTAP ESRP2 ADCK2 HMCN1 TMEM87A IRAK4 NEFL SDR39U1 AGT PTGES KCNH2 CASKIN2 AAK1 CASD1 DCAF1 FOXP4 BMPR2 NOC2L BCL10 SULT4A1 RMI2 GINM1 MXI1 CDKAL1 ANKRD13D CERS5 DERL3 SLC29A4 CLPP TUBB3 HIGD2A TSEN34 ARL5A GAD2 SARNP RRP12 MAPK4 ZC3HAV1 TTPAL PDLIM5 PTN CCDC171 SEMA3B CPEB1 CCAR2 SEMA4B FADD MFAP2 TINF2 PLIN2 GPX7 APCS CMC1 ARHGEF6 PPP4R2 GRIN2C ADD2 GPRC5A BAALC POLR1D GPATCH11 APBA3 CTCF DOCK10 KMT2C KBTBD8 FAM219A SERPINB9 EFNB2 MSI2 MPZL3 KCNS2 BLOC1S5 AFG1L
